Paper: PMC8457400
Gene lists read by software from the paper's tables and supplementary files (Rummagene). Names were converted to human gene symbols, whatever the organism studied; row order is not kept.

Column: Table_3.DOCX-0-Annotated_Gene
Caption: (Figure 1C). Top 15 hypermethylated- and hypomethylated probes and their regions were listed in **Supplementary Tables 3**  Click here for additional data file
Genes (10): AHSP, HLA-F, MAN2B1, NRCAM, PPP3CA, PTPRU, TRIM10, TTC28, VAPA, WWC2

Column: Table_2.DOCX-0-Gene_Symbol
Caption: ACTB and were calculated using the 2–ΔΔCt method. Sequences of primers are listed in **Supplementary Table 2**  Click here for additional data file
Genes (9): ACTB, CLEC2B, EIF1AY, EN1, HECW1, ITM2A, VCAM1, ZFY, ZIC5

Column: Table_4.DOCX-0-Annotated_Gene
Caption: and PTPRU were significantly hypermethylated in TAO patients (Figure 1C). On the other hand, 1,**4**  Click here for additional data file
Genes (11): CCDC172, EIF4G3, MXI1, PPP3CA, RAB1A, RASSF3, RBPMS, ROR1, SCHIP1, TFEC, TRERF1

Column: Table_1.DOCX-0-Symbol
Caption: Assay Design Software (Biotage AB, Uppsala, Sweden). Sequences of the primers are listed in **Supplementary Table 1**  Click here for additional data file
Genes (8): ACTN1, CLEC2B, EIF1AY, PTPRQ, PTPRU, RAB1A, TTC28, VCAM1
